Paper: PMC8665487
Source: Rummagene, which extracts columns of genes from supplementary tables. Genes are given as human symbols even where the study used another organism, and not in the table's order.

Column: 12866_2021_2402_MOESM3_ESM.docx-0-Unnamed_0; 12866_2021_2402_MOESM5_ESM.docx-0-Unnamed_0; 12866_2021_Article_2402.nxml--Unnamed_0; 12866_2021_2402_MOESM6_ESM.docx-0-Unnamed_0; 12866_2021_2402_MOESM4_ESM.docx-0-Unnamed_0
Caption: associated with abdominal distension in the FACSA cohort in previous data published [51] (Tables **S2**)  Additional file 3: Table S2. Prevalence of Blastocystis and subtypes and their asociation with abdominal pain in FACSA cohort
Genes (5): DENND2B MMP11 SDCBP CRYBG1 ST7
